Paper: PMC3517549
Gene lists read by software from the paper's tables and supplementary files (Rummagene). Names were converted to human gene symbols, whatever the organism studied; row order is not kept.

Column: pone.0051657.s002.doc-0-genes
Caption: database. Finally, the dataset was composed of 50 genes listed in Table 1 and **Table S1**  The distribution of TLR signaling pathway-related genes in different animals.(DOC)  Click here for additional data file
Genes (40): FOS, IRAK1, IRAK4, IRF3, IRF5, IRF7, JUN, MAP2K1, MAP2K2, MAP2K3, MAP2K4, MAP2K6, MAP2K7, MAPK1, MAPK10, MAPK11, MAPK12, MAPK13, MAPK14, MAPK3, MAPK8, MAPK9, RIPK1, TAB1, TAB2, TBK1, TICAM1, TIRAP, TLR1, TLR2, TLR3, TLR4, TLR5, TLR6, TLR7, TLR8, TLR9, TOLLIP, TRAF3, TRAF6
